Paper: PMC8895131
Gene lists read by software from the paper's tables and supplementary files (Rummagene). Names were converted to human gene symbols, whatever the organism studied; row order is not kept.

Column: ADVS-9-2104192-s001.xlsx-Table_S1-Unnamed_1
Caption: profile of mature skin organoids at day 140 after the culture was established (Table **S1**)  Supplemental Table 1  Click here for additional data file
Genes (2338): A2ML1, AARS1, AARS2, AASDHPPT, ABAT, ABCB6, ABCD3, ABCE1, ABCF1, ABCF3, ABHD10, ABHD11, ABHD14B, ABHD16A, ABHD5, ABI2, ABRACL, ACAA1, ACAA2, ACACA, ACAD9, ACADM, ACADS, ACADSB, ACADVL, ACAN, ACAT1, ACAT2, ACIN1, ACLY, ACO1, ACO2, ACOT13, ACOT7, ACOX1, ACOX3, ACP1, ACP2, ACSL1, ACSL3, ACSL4, ACTB, ACTBL2, ACTG1, ACTL6A, ACTN1, ACTN4, ACTR10, ACTR1A, ACTR1B, ACTR2, ACTR3, ADAR, ADD1, ADD2, ADD3, ADGRE1, ADH5, ADPRS, ADRM1, ADSS2, AEBP1, AFDN, AFG3L2, AGA, AGAP1, AGAP3, AGL, AGPAT1, AGPS, AGRN, AHCY, AHNAK, AHSA1, AIDA, AIFM1, AIMP1, AIMP2, AIP, AK1, AK2, AK3, AK4, AKR1A1, AKR1D1, ALB, ALDH18A1, ALDH1A1, ALDH1B1, ALDH1L1, ALDH2, ALDH3A2, ALDH4A1, ALDH5A1, ALDH6A1, ALDH7A1, ALDH8A1, ALDH9A1, ALDOA, ALDOB, ALDOC, ALG11, ALKBH5, ALOX12B, ALOXE3, ALYREF, AMPD2, ANGPTL8, ANK2, ANKFY1, ANP32A, ANP32B, ANP32E, ANXA1, ANXA11, ANXA3, ANXA4, ANXA5, ANXA6, ANXA7, ANXA9, AOC3, AP1B1, AP1G1, AP1M1, AP2A1, AP2A2, AP2B1, AP2M1, AP3B1, AP3B2, AP3D1, AP3S1, APEH, APEX1, API5, APMAP, APOD, APOE, APOO, APP, APPL1, APRT, AQP1, ARAP1, ARCN1, ARF4, ARF5, ARF6, ARFGAP3, ARFIP1, ARG1, ARG2, ARGLU1, ARHGAP1, ARHGAP23, ARHGDIA, ARL1, ARL3, ARL6IP5, ARL8A, ARL8B, ARMC1, ARPC1A, ARPC2, ARPC3, ARPC4, ARPC5, ARPC5L, ARSA, ASL, ASMTL, ASNS, ASPH, ASS1, ATAD3A, ATAT1, ATCAY, ATG2B, ATG3, ATG4B, ATG7, ATIC, ATL1, ATL3, ATP11C, ATP13A1, ATP1A1, ATP1A2, ATP1A3, ATP1B1, ATP1B2, ATP1B3, ATP2A2, ATP2B1, ATP2B2, ATP2B4, ATP5F1A, ATP5F1B, ATP5F1C, ATP5F1D, ATP5IF1, ATP5ME, ATP5MF, ATP5MG, ATP5PB, ATP5PD, ATP5PF, ATP5PO, ATP6V0A1, ATP6V0C, ATP6V0D1, ATP6V0D2, ATP6V1A, ATP6V1B2, ATP6V1D, ATP6V1E1, ATP6V1G2, ATP6V1H, ATXN10, ATXN2L, AVL9, AZGP1, B3GAT3, BABAM2, BAG6, BANF1, BASP1, BAX, BCAP31, BCAS2, BCLAF1, BDH2, BGN, BHMT, BHMT2, BKGD, BLMH, BLVRA, BLVRB, BOLA2, BPHL, BRK1, BROX, BSCL2, BSG, BUB3, BUD31, BZW1, BZW2, C12orf57, C19orf25, C1QBP, C8orf82, CA2, CA3, CA9, CACNA2D1, CACYBP, CAD, CADM1, CADM3, CADPS, CALB2, CALD1, CALHM4, CALML5, CALR, CALU, CAMK1D, CAMK2A, CAMK2D, CAMK2G, CAMKV, CAMSAP3, CAND1, CANX, CAP1, CAP2, CAPG, CAPN1, CAPN2, CAPRIN1, CAPS, CAPZA1, CAPZA2, CAPZB, CARHSP1, CARM1, CARS1, CASK, CASP14, CASP3, CAT, CBR1, CBR3, CBX3, CCAR2, CCDC124, CCDC22, CCDC47, CCNY, CCS, CCT2, CCT3, CCT4, CCT5, CCT6A, CCT6B, CCT7, CCT8, CD200, CD276, CD44, CD9, CDC37, CDC42, CDC73, CDH2, CDIPT, CDK1, CDK5, CDK5RAP3, CDO1, CDS2, CDSN, CELF1, CELF2, CENPV, CFL1, CFL2, CHCHD3, CHD3, CHD9, CHID1, CHLSN, CHMP1A, CHMP2A, CHMP4B, CHORDC1, CHP1, CHTOP, CIRBP, CISD1, CISD2, CKAP4, CKAP5, CKB, CKMT1A, CLASP1, CLASP2, CLCN6, CLIC1, CLIC3, CLIC4, CLIC6, CLIP2, CLPP, CLPTM1L, CLTC, CLU, CMAS, CMBL, CMPK1, CNBP, CNDP2, CNFN, CNIH4, CNMD, CNN3, CNOT1, CNOT12, CNP, CNPY2, CNPY4, CNTFR, CNTN1, COASY, COG1, COG3, COG5, COL11A1, COL11A2, COL12A1, COL14A1, COL18A1, COL1A1, COL1A2, COL2A1, COL3A1, COL4A5, COL4A6, COL6A1, COL6A2, COL6A3, COL9A1, COLGALT1, COMMD10, COMMD3, COMT, COPA, COPB1, COPB2, COPE, COPG1, COPG2, COPS2, COPS3, COPS4, COPS6, COPS8, COPZ1, COQ9, CORO1A, CORO1B, CORO1C, CORO2B, CORO7, COTL1, COX4I1, COX5A, COX5B, COX7A2, CPE, CPNE1, CPNE3, CPS1, CPSF1, CPSF2, CPSF6, CPSF7, CPVL, CRABP1, CRABP2, CRAT, CRB2, CREG1, CRIP2, CRK, CRKL, CRMP1, CRTAP, CRYAB, CRYM, CRYZ, CS, CSAD, CSDE1, CSE1L, CSK, CSNK2A2, CSNK2B, CSRP1, CSRP2, CSTA, CSTB, CTBP1, CTBP2, CTNNA1, CTNNA2, CTNNB1, CTNNBL1, CTNND1, CTNND2, CTPS1, CTPS2, CTSB, CTSD, CUL2, CUL3, CUTA, CUX2, CWC22, CXADR, CXCL12, CYB5A, CYB5B, CYB5R1, CYB5R3, CYC1, CYCS, CYFIP1, CYFIP2, CYP2F1, CYRIA, DAD1, DARS1, DAZAP1, DBI, DBN1, DBNL, DBT, DCAF7, DCD, DCLK1, DCLK2, DCN, DCPS, DCTN1, DCTN2, DCTN3, DCTN4, DCX, DCXR, DDAH1, DDAH2, DDB1, DDOST, DDX1, DDX17, DDX18, DDX21, DDX23, DDX42, DDX46, DDX5, DDX50, DDX6, DECR1, DEGS1, DEK, DERA, DERL1, DES, DHCR7, DHX15, DHX30, DHX36, DHX9, DIABLO, DIAPH1, DIRAS2, DKC1, DLAT, DLD, DLGAP4, DLST, DMD, DNAH5, DNAJA1, DNAJA2, DNAJA3, DNAJB1, DNAJB11, DNAJB2, DNAJB4, DNAJC10, DNAJC11, DNAJC7, DNM1, DNM1L, DNM2, DNM3, DNPEP, DNPH1, DPM1, DPM3, DPP3, DPP7, DPT, DPYSL2, DPYSL3, DPYSL4, DPYSL5, DRG1, DRG2, DSC1, DSC2, DSC3, DSG1, DSG3, DSP, DSTN, DTD1, DTYMK, DUSP14, DUSP3, DUT, DYNC1H1, DYNC1I2, DYNC1LI1, DYNC1LI2, DYNLL1, DYNLL2, EARS2, EBNA1BP2, EBP, ECH1, ECHS1, ECI1, ECI2, ECM1, ECPAS, EDC4, EDIL3, EEF1A2, EEF1B2, EEF1D, EEF1E1, EEF1G, EEF2, EEFSEC, EFHD2, EFL1, EFNB1, EFTUD2, EHD4, EIF1, EIF2AK2, EIF2S1, EIF3A, EIF3B, EIF3D, EIF3E, EIF3F, EIF3G, EIF3H, EIF3I, EIF3J, EIF3K, EIF3L, EIF3M, EIF4A1, EIF4A2, EIF4A3, EIF4B, EIF4G1, EIF4G2, EIF4H, EIF5, EIF5B, EIF6, ELAVL1, ELAVL2, ELAVL3, ELAVL4, ELOB, ELOC, ELOVL5, ELP3, EMC1, EMD, EMILIN1, EMILIN3, ENDOD1, ENO1, ENO2, ENO3, ENOPH1, EPB41L1, EPB41L2, EPB41L3, EPHX1, EPHX2, EPM2AIP1, EPN1, EPPK1, EPRS1, EPS8L1, EPS8L2, ERGIC1, ERH, ERLIN1, ERLIN2, ERMP1, ERO1A, ERP29, ERP44, ESD, ESYT1, ETF1, ETFA, ETFB, EVPL, EWSR1, EXOC1, EXOC2, EXOC4, EXOC6B, EXOSC3, EXOSC4, EXOSC5, EXOSC6, EZR, F8A1, FABP3, FABP4, FABP5, FABP7, FAF2, FAHD1, FAHD2A, FAM120A, FAM162A, FAM171A2, FAM241B, FAM3C, FARSA, FARSB, FASN, FAU, FBL, FBLL1, FBLN1, FBLN5, FBN1, FBN2, FBP1, FBXO2, FDFT1, FDPS, FDXR, FEN1, FERMT2, FGD6, FGF1, FGFBP3, FH, FHL1, FHOD3, FIP1L1, FIS1, FKBP10, FKBP1A, FKBP2, FKBP3, FKBP4, FKBP8, FKBP9, FLG, FLG2, FLII, FLNA, FLNB, FLNC, FLOT1, FLOT2, FMOD, FMR1, FN1, FN3K, FN3KRP, FNBP1L, FREM2, FSCN1, FSD1L, FTH1, FTL, FTO, FUBP1, FUBP3, FUCA1, FUS, FXR1, FXR2, G3BP1, G3BP2, G6PD, GAA, GALK1, GALNT2, GALT, GAMT, GANAB, GAP43, GAPDH, GAPDHS, GAPVD1, GARS1, GART, GATD1, GBA1, GBE1, GCA, GCDH, GCLC, GCN1, GDAP1, GDAP1L1, GDF15, GDI1, GDI2, GDPD3, GEMIN5, GET1, GET3, GFAP, GFPT1, GGACT, GGCT, GGH, GIT1, GLDC, GLG1, GLO1, GLOD4, GLRX, GLS, GLTP, GLUL, GLYR1, GM2A, GMFB, GMPPA, GMPPB, GMPS, GNA11, GNA13, GNAI1, GNAI2, GNAI3, GNAO1, GNAQ, GNAS, GNAZ, GNB1, GNB2, GNB4, GNG12, GNG2, GNL1, GNMT, GNPDA1, GNS, GOLGA2, GOLGA3, GOLT1B, GORASP2, GOT1, GOT2, GPC1, GPC2, GPC4, GPD1, GPD1L, GPD2, GPI, GPM6A, GPM6B, GPN1, GPNMB, GPRC5A, GPS1, GPSM1, GPX1, GPX4, GPX7, GRB2, GRHPR, GRIA2, GRPEL1, GSDMA, GSK3A, GSK3B, GSN, GSR, GSS, GSTK1, GSTM1, GSTM2, GSTM3, GSTO1, GSTP1, GTF2F1, GTF2I, GTPBP1, GUK1, GYS1, H1-0, H1-10, H1-2, H1-3, H1-4, H1-5, H2AC21, H2AC4, H2BC1, H3-7, H4C1, H6PD, HAAO, HACD3, HACL2, HADH, HADHA, HADHB, HAL, HAPLN1, HBA1, HCFC1, HDDC2, HDGF, HDGFL3, HDHD5, HDLBP, HEBP1, HEXA, HEXB, HGS, HIBADH, HIBCH, HINT1, HINT2, HINT3, HIP1, HIP1R, HK1, HK2, HLA-A, HMGA1, HMGA2, HMGB2, HMGCS1, HMGCS2, HMGN4, HMGN5, HMOX1, HMOX2, HNRNPA0, HNRNPA2B1, HNRNPA3, HNRNPAB, HNRNPC, HNRNPD, HNRNPDL, HNRNPF, HNRNPH1, HNRNPH2, HNRNPH3, HNRNPK, HNRNPL, HNRNPLL, HNRNPM, HNRNPR, HNRNPU, HNRNPUL1, HNRNPUL2, HOOK3, HP1BP3, HPCAL1, HPD, HPRT1, HPX, HRAS, HRNR, HSD17B10, HSD17B12, HSD17B4, HSD17B7, HSD17B8, HSDL1, HSDL2, HSP90AA1, HSP90AB1, HSP90B1, HSPA12A, HSPA14, HSPA4, HSPA4L, HSPA5, HSPA6, HSPA8, HSPA9, HSPB1, HSPBP1, HSPD1, HSPE1, HSPG2, HSPH1, HTRA1, HTRA2, HUWE1, HYOU1, IARS1, IARS2, IDE, IDH1, IDH2, IDH3A, IDH3G, IDI1, IER3IP1, IFT27, IGBP1, IGF2BP1, IGF2BP2, IGF2BP3, IGF2R, IGFBP2, IGFBP5, IGFBP7, IGFBPL1, IGLON5, IGSF3, IGSF8, ILF2, ILF3, ILKAP, IMMT, IMPDH2, INA, INPP4A, IPO5, IPO7, IPO9, IQGAP1, IQGAP2, IQSEC1, IRAK2, IRF2BP2, IRF2BPL, IRGQ, ISCA2, ISLR2, ISOC1, ISOC2, ISYNA1, ITGA2, ITGA6, ITGAV, ITGB1, IVL, JMJD7, JPT1, JPT2, JUP, KARS1, KATNAL2, KBTBD11, KCTD12, KDM1A, KDSR, KHDRBS1, KHSRP, KIDINS220, KIF21A, KIF21B, KIF2A, KIF5B, KIF5C, KIFBP, KLC1, KLC4, KLK6, KPLCE, KPNA1, KPNA2, KPNA6, KPNB1, KYAT3, L1CAM, LAMA1, LAMA5, LAMB1, LAMC1, LAMP1, LAMP2, LAMTOR1, LAMTOR4, LANCL1, LAP3, LARP1, LARS1, LASP1, LBR, LCMT1, LDAH, LDHA, LDHB, LEMD2, LETM1, LGALS1, LGALS3, LGALS3BP, LGALS7, LGALSL, LIG3, LLGL1, LMAN1, LMAN2, LMNA, LMNB1, LMNB2, LNPK, LOC102724594, LONP1, LONP2, LORICRIN, LPCAT1, LPL, LRCH2, LRP1, LRPPRC, LRRC40, LRRC47, LRRC59, LSAMP, LSM12, LSM2, LSM3, LSM4, LSM5, LSM8, LSS, LTA4H, LUC7L2, LUC7L3, LUM, LY6G6C, LY6H, LYPLA1, LYPLA2, LYPLAL1, LYRM7, LYZ, MAB21L4, MACF1, MACROD1, MACROH2A1, MACROH2A2, MAGOH, MAGOHB, MAL2, MAN2B1, MAP1A, MAP1B, MAP1LC3A, MAP1S, MAP2, MAP2K6, MAP4, MAP6, MAP7D1, MAPK1, MAPK1IP1L, MAPK3, MAPRE1, MAPRE2, MAPRE3, MAPT, MARCKS, MARCKSL1, MARK3, MARS1, MAT1A, MAT2A, MAT2B, MATN1, MATN2, MATN3, MATN4, MATR3, MBD3, MBOAT7, MCCC2, MCM2, MCM3, MCM4, MCM5, MCM6, MCM7, MCTS1, MDH1, MDH2, MDK, ME2, MECP2, MESD, MEST, METTL26, MFAP2, MFGE8, MGST1, MGST3, MICAL1, MIF, MINPP1, MLEC, MLF2, MLLT11, MMAB, MMS19, MMUT, MOGS, MON2, MOV10, MPC2, MPI, MPST, MRC2, MRE11, MROH1, MRPL15, MRPL38, MSH2, MSH6, MSI1, MSI2, MSN, MT-ATP6, MT-CO2, MT-ND5, MTA1, MTA2, MTAP, MTARC1, MTCH1, MTCH2, MTCL3, MTDH, MTFR1L, MTHFD1, MTPN, MTREX, MUC16, MUC4, MVD, MVK, MYBBP1A, MYEF2, MYG1, MYH10, MYH14, MYH9, MYL6, MYO18A, MYO1B, MYO5A, MYO6, MYPN, NAA15, NACA, NADK2, NAE1, NAGA, NAGK, NAGLU, NAMPT, NANS, NAP1L1, NAP1L4, NAPA, NARS1, NARS2, NASP, NAT10, NAXD, NAXE, NBAS, NBEA, NCAM1, NCAN, NCCRP1, NCDN, NCKAP1, NCLN, NCSTN, NDNF, NDRG1, NDRG2, NDRG3, NDUFA10, NDUFA12, NDUFA13, NDUFA2, NDUFA5, NDUFA6, NDUFA9, NDUFB10, NDUFB4, NDUFB5, NDUFB8, NDUFB9, NDUFS1, NDUFS2, NDUFS3, NDUFS6, NDUFS7, NDUFS8, NDUFV1, NDUFV2, NEDD4L, NEDD8, NEFL, NEFM, NELFA, NELFB, NELFCD, NEO1, NES, NFASC, NFIB, NFIX, NHERF1, NHLRC2, NIBAN2, NID1, NID2, NIPSNAP1, NIPSNAP2, NIPSNAP3A, NIT1, NIT2, NLN, NLRP10, NLRX1, NME1, NME3, NNT, NOC2L, NONO, NOP2, NOP56, NOP58, NOP9, NOVA2, NPC1, NPEPPS, NPLOC4, NPM1, NPM3, NPTN, NQO1, NRAS, NRM, NSDHL, NSF, NSFL1C, NSUN2, NT5C2, NT5DC2, NTM, NTPCR, NUBP2, NUCB1, NUCB2, NUCLEOLIN, NUDCD2, NUDT1, NUDT16, NUDT2, NUDT21, NUDT3, NUDT4B, NUMA1, NUP107, NUP133, NUP155, NUP188, NUP205, NUP210, NUP35, NUP43, NUP58, NUP85, NUP93, NUTF2, NXF1, NXN, OAT, OCIAD2, OGA, OGDH, OGFR, OGT, OLA1, OLFML1, OLFML3, OPA1, OPCML, OSBP, OSBPL8, OSTC, OTC, OTUB1, OTX1, OXCT1, OXSR1, P3H1, P3H3, P4HA1, P4HB, PA2G4, PABPC1, PABPC4, PABPN1, PACS1, PAFAH1B1, PAFAH1B2, PAFAH1B3, PAH, PAICS, PAIP1, PAK1, PAK2, PALM, PANK4, PAPSS1, PARK7, PARP1, PBDC1, PBXIP1, PC, PCBD1, PCBP1, PCBP2, PCCA, PCCB, PCID2, PCMT1, PCNA, PCOLCE, PCP4, PCYOX1, PCYOX1L, PCYT2, PDAP1, PDCD4, PDCD5, PDCD6, PDCD6IP, PDE12, PDGFC, PDHA1, PDHB, PDIA3, PDIA4, PDIA6, PDK1, PDLIM5, PDP1, PDRG1, PDS5A, PDS5B, PDXK, PDXP, PDZD8, PEA15, PEBP1, PEF1, PELP1, PEPD, PERP, PEX11B, PFAS, PFDN1, PFDN2, PFDN6, PFKL, PFKM, PFKP, PFN1, PFN2, PGAM1, PGAM5, PGD, PGK1, PGLS, PGM1, PGM2, PGM2L1, PGM3, PGRMC1, PGRMC2, PGS1, PHB1, PHB2, PHF24, PHF5A, PHGDH, PHPT1, PI3, PICALM, PIGS, PIN1, PIP, PIP4K2B, PIP4P1, PIR, PITHD1, PITPNB, PITRM1, PKM, PKP1, PKP3, PLCD1, PLCG1, PLD3, PLEC, PLGRKT, PLIN3, PLOD1, PLOD3, PLPBP, PLS3, PLXNA1, PLXNA4, PLXNB2, PMPCA, PMPCB, PMVK, PNKP, PNN, PNP, POF1B, POFUT1, POFUT2, POGLUT3, POLD1, POLD2, POLDIP3, POLR1C, POLR2A, POLR2B, POLR2C, POLR2E, PON2, POR, POSTN, PPA1, PPA2, PPAT, PPIA, PPIB, PPID, PPIG, PPIL1, PPIL3, PPL, PPM1A, PPM1E, PPM1F, PPM1G, PPME1, PPP1CA, PPP1CB, PPP1CC, PPP1R14B, PPP1R18, PPP1R7, PPP2R1A, PPP2R2A, PPP2R5B, PPP2R5D, PPP2R5E, PPP3CA, PPP3CB, PPP4R3A, PPP6C, PPP6R2, PRAF2, PRCP, PRDX1, PRDX2, PRDX3, PRDX4, PRDX5, PRDX6, PREB, PRELP, PREP, PRKAA1, PRKACA, PRKACB, PRKAR1A, PRKAR2A, PRKAR2B, PRKCA, PRKCSH, PRKDC, PRKRA, PRMT5, PROX1, PRP4K, PRPF19, PRPF3, PRPF31, PRPF38A, PRPF4, PRPF40A, PRPF6, PRPF8, PRPS1, PRPS2, PRPSAP1, PRPSAP2, PRR12, PRR36, PRSS3, PRXL2A, PSAT1, PSIP1, PSMA1, PSMA2, PSMA3, PSMA4, PSMA5, PSMA6, PSMB1, PSMB2, PSMB3, PSMB4, PSMB5, PSMB6, PSMB7, PSMC1, PSMC2, PSMC3, PSMC4, PSMC5, PSMC6, PSMD1, PSMD10, PSMD11, PSMD12, PSMD13, PSMD14, PSMD2, PSMD3, PSMD4, PSMD5, PSMD6, PSMD7, PSMD8, PSME1, PSME2, PSME3, PSMF1, PSMG1, PSPC1, PTBP1, PTBP2, PTDSS1, PTGES2, PTGES3, PTGFRN, PTGIS, PTK7, PTMA, PTMS, PTPN1, PTPN11, PTPN23, PTPRS, PTRH2, PUF60, PUM1, PURA, PXDN, PYCR1, PYGB, PYGL, PYGM, QARS1, QDPR, QKI, QSOX1, QTRT1, RAB10, RAB14, RAB18, RAB1A, RAB21, RAB2A, RAB2B, RAB35, RAB39B, RAB3A, RAB3B, RAB3D, RAB3GAP1, RAB5A, RAB5B, RAB5C, RAB6A, RAB6B, RAB7A, RAB8A, RAB8B, RAB9A, RABL6, RAC1, RAC3, RACK1, RAD21L1, RAD23B, RAE1, RALGAPA1, RALGAPB, RALY, RAN, RANBP1, RANBP2, RANBP3, RANGAP1, RAP1GAP, RAP1GDS1, RAP2A, RAP2B, RAP2C, RARS1, RAVER1, RBBP4, RBM10, RBM12, RBM12B, RBM14, RBM15, RBM3, RBM39, RBM8A, RBMX, RBP1, RBP4, RCC1, RCC2, RCN2, RDH11, RDH14, REEP1, RELA, RELCH, RELN, RETREG2, RETREG3, RFC4, RGN, RHEB, RHOA, RHOB, RHOC, RHOT1, RIC8A, RIDA, RINT1, RIOX1, RMDN3, RNASE7, RNF39, RNH1, RNMT, RNPEP, RNPS1, RO60, RP2, RPA1, RPA2, RPA3, RPL10, RPL10A, RPL11, RPL12, RPL13, RPL13A, RPL14, RPL15, RPL17, RPL18, RPL18A, RPL19, RPL21, RPL22, RPL23, RPL23A, RPL24, RPL27, RPL27A, RPL28, RPL29, RPL3, RPL30, RPL31, RPL32, RPL34, RPL35, RPL36, RPL36AL, RPL37A, RPL38, RPL4, RPL5, RPL6, RPL7, RPL7A, RPL8, RPL9, RPLP1, RPLP2, RPN1, RPN2, RPRD1B, RPS11, RPS12, RPS13, RPS14, RPS15, RPS15A, RPS16, RPS17, RPS18, RPS19, RPS2, RPS20, RPS21, RPS23, RPS24, RPS25, RPS28, RPS29, RPS3, RPS3A, RPS4X, RPS5, RPS6, RPS7, RPS8, RPS9, RPSA, RRAS2, RRBP1, RSL1D1, RTCA, RTCB, RTL8C, RTN1, RTN3, RTN4, RTRAF, RUFY3, RUVBL1, RUVBL2, S100A10, S100A11, S100A14, S100A4, S100A6, S100A8, S100A9, S100B, S100P, SAE1, SAMM50, SAP18, SARDH, SARM1, SARNP, SARS1, SART1, SART3, SBDS, SBF1, SCAF1, SCAMP1, SCAMP3, SCARB2, SCCPDH, SCEL, SCFD1, SCIN, SCO1, SCP2, SCRN1, SCYL1, SDCBP, SDHA, SDHB, SDR9C7, SEC11A, SEC13, SEC14L2, SEC22A, SEC22B, SEC23A, SEC23B, SEC24A, SEC24B, SEC24C, SEC31A, SEC61G, SEC63, SELENBP1, SELENOF, SELENOH, SEMA3C, SEPHS1, SEPTIN11, SEPTIN2, SEPTIN3, SEPTIN5, SEPTIN6, SEPTIN7, SEPTIN9, SERBP1, SERPINA10, SERPINB12, SERPINB13, SERPINB2, SERPINB3, SERPINB4, SERPINB5, SERPINB6, SERPINB7, SERPINH1, SF1, SF3A1, SF3A2, SF3A3, SF3B1, SF3B2, SF3B3, SF3B5, SF3B6, SFN, SFPQ, SFRP1, SFXN1, SFXN3, SGTA, SH3BGRL, SH3BGRL3, SH3GL1, SH3GL2, SH3GLB1, SH3GLB2, SHMT2, SHPK, SHTN1, SIAE, SIRT2, SLC12A2, SLC1A2, SLC1A3, SLC1A4, SLC1A5, SLC25A1, SLC25A11, SLC25A12, SLC25A13, SLC25A22, SLC25A24, SLC25A3, SLC25A4, SLC25A5, SLC25A6, SLC2A1, SLC30A9, SLC35A4, SLC39A6, SLC3A2, SLC44A1, SLC44A2, SLC4A7, SLC75A1, SLC7A5, SLPI, SMAD4, SMAP1, SMAP2, SMARCD1, SMARCD3, SMARCE1, SMC1A, SMC3, SMCHD1, SMPD3, SMS, SMU1, SMURF1, SMYD3, SNAP25, SNAP91, SNAPIN, SNCA, SND1, SNRNP200, SNRNP70, SNRPA, SNRPA1, SNRPB2, SNRPD1, SNRPD2, SNRPD3, SNRPE, SNRPF, SNTB2, SNU13, SNX1, SNX12, SNX18, SNX2, SNX27, SNX3, SNX5, SNX6, SOD1, SOD2, SON, SORBS2, SORD, SPAG9, SPCS2, SPRR1A, SPRR1B, SPRR2B, SPRR2D, SPRR2F, SPRR2G, SPRR3, SPTAN1, SPTBN1, SPTBN2, SRC, SREK1, SRGAP2, SRGAP3, SRI, SRM, SRP14, SRP19, SRP54, SRP68, SRP9, SRPK2, SRPRA, SRPRB, SRPX, SRR, SRRM1, SRRM2, SRRT, SRSF1, SRSF10, SRSF11, SRSF12, SRSF2, SRSF3, SRSF4, SRSF5, SRSF6, SRSF7, SRSF9, SS18L1, SSB, SSBP1, SSR1, SSR3, SSR4, SSRP1, STAM2, STARD10, STAT1, STIP1, STK26, STMN1, STMN2, STOM, STOML2, STRAP, STS, STT3A, STT3B, STUB1, STX12, STX1B, STX7, STXBP1, SUB1, SUCLA2, SUCLG1, SUCLG2, SUGP2, SUGT1, SULF1, SULT2B1, SUPT16H, SUPT6H, SURF4, SYMPK, SYN1, SYN3, SYNCRIP, SYNGR3, SYP, SYPL1, TAB1, TACSTD2, TAF15, TAGLN2, TAGLN3, TALDO1, TARDBP, TARS1, TARS2, TAX1BP3, TBC1D13, TBC1D15, TBC1D17, TBC1D24, TBC1D9B, TBCA, TBCB, TBCD, TBCE, TCERG1, TCHH, TCP1, TERF2IP, TEX10, TF, TFAM, TFCP2, TFG, TFRC, TGM1, TGM2, TGM3, THBS1, THOC2, THOC3, THRAP3, THY1, TIGAR, TIMM44, TIPRL, TJP1, TKFC, TKT, TLN1, TM7SF2, TM9SF2, TM9SF3, TM9SF4, TMCO1, TMED1, TMED10, TMED2, TMED4, TMED9, TMEM109, TMEM167A, TMEM201, TMEM205, TMEM256, TMEM33, TMEM35A, TMEM43, TMOD3, TMPO, TMSB10, TMSB4X, TMT1A, TMX1, TMX4, TNC, TNPO1, TNPO3, TNR, TOLLIP, TOM1, TOMM22, TOMM40, TOMM70, TOP1, TOP2B, TOR1AIP1, TOR2A, TP53BP1, TPBG, TPD52L2, TPI1, TPM1, TPM2, TPM3, TPM4, TPP1, TPPP, TPPP3, TPR, TPRG1, TPT1, TRA2A, TRA2B, TRAP1, TRAPPC3, TREX2, TRIM16, TRIM2, TRIM28, TRIM3, TRIO, TRIP12, TRMT112, TRRAP, TSG101, TSLIG3A, TSLIG3B, TSN, TSPAN18, TSPAN3, TSPO, TST, TTC38, TTC9, TTLL11, TTLL12, TTR, TTYH3, TUBA1B, TUBA4A, TUBAL3, TUBB, TUBB2A, TUBB2B, TUBB3, TUBB4A, TUBB4B, TUBB6, TUBB8, TUFM, TWF2, TXN, TXNDC17, TXNDC5, TXNL1, TXNRD1, U2AF2, U2SURP, UBA1, UBA2, UBA6, UBAP2L, UBE2G1, UBE2I, UBE2K, UBE2M, UBE2O, UBE2V1, UBE2V2, UBE3A, UBQLN2, UBR4, UBTF, UBXN1, UBXN7, UCHL1, UCHL3, UFL1, UFM1, UGDH, UGGT1, UGP2, UMPS, UNC119, UNC45A, UPF1, UQCR10, UQCRB, UQCRC1, UQCRC2, UQCRQ, UROC1, UROD, USO1, USP10, USP11, USP14, USP39, USP47, USP5, USP7, USP9X, UTS2, VANGL2, VAPA, VAPB, VARS1, VAT1, VAT1L, VBP1, VCAN, VCL, VCP, VDAC1, VDAC2, VDAC3, VIM, VKORC1, VPS13A, VPS25, VPS26A, VPS26B, VPS28, VPS29, VPS33A, VPS33B, VPS35, VPS36, VPS45, VPS4A, VPS4B, VSNL1, VTA1, WARS1, WASL, WDR1, WDR11, WDR47, WDR82, WFIKKN2, WNT11, WNT8B, WRNIP1, XAB2, XPNPEP1, XPO1, XPO5, XPO7, XPOT, XRCC5, XRCC6, XRN2, YARS1, YLPM1, YOD1, YTHDF2, YWHAB, YWHAE, YWHAG, YWHAH, YWHAQ, YWHAZ, ZC2HC1A, ZCCHC3, ZFR, ZNF22, ZNF326, ZNF512, ZYX

Column: ADVS-9-2104192-s001.xlsx-Table_S2-Unnamed_2
Caption: profile of mature skin organoids at day 140 after the culture was established (Table **S1**)  Supplemental Table 1  Click here for additional data file
Genes (111): ACAN, AGRN, ANXA1, ANXA11, ANXA2, ANXA4, ANXA5, ANXA6, ANXA7, BGN, COL11A1, COL11A2, COL12A1, COL14A1, COL18A1, COL1A1, COL1A2, COL2A1, COL3A1, COL4A5, COL4A6, COL6A1, COL6A2, COL6A3, COL9A1, CSTA, CSTB, CTSB, CTSD, DCN, EDIL3, EMILIN1, EMILIN3, FBLN1, FBLN5, FBN1, FBN2, FGFBP3, FLG2, FMOD, FN1, FREM2, GDF15, GPC1, GPC2, GPC4, HAPLN1, HCFC1, HRNR, HSPG2, HTRA1, IGFBP2, IGFBP5, IGFBP7, IGFBPL1, INS, LAMA1, LAMA5, LAMB1, LAMC1, LGALS1, LGALS3, LGALS7, LMAN1, LUM, MATN1, MATN3, MATN4, MDK, MFAP2, MFGE8, NCAN, NDNF, NID1, NID2, P4HA1, PCOLCE, PDGFC, PLOD1, PLOD3, PLXNA1, PLXNA4, PLXNB2, POSTN, PRELP, PRSS2, PRSS3, PXDN, RELN, S100A11, S100A14, S100A4, S100A6, S100A7, S100A8, S100A9, S100B, SERPINA10, SERPINB12, SERPINB6, SERPINH1, SFRP1, SULF1, TCHH, TGM2, THBS1, TNC, VCAN, WFIKKN2, WNT11, WNT8B

Column: ADVS-9-2104192-s001.xlsx-Table_S5-Table_S5_List_of_all_abbreviations_of_proteins_and_genes_described_in_this_study
Caption: profile of mature skin organoids at day 140 after the culture was established (Table **S1**)  Supplemental Table 1  Click here for additional data file
Genes (207): ACADVL, ACAN, ACTC1, AHCY, AKR1C1, ALDOC, ALOX12B, ANXA11, ANXA2, ANXA4, ANXA6, ANXA7, APOE, APP, ATCAY, ATP1A1, ATP1B3, ATP6V0A1, ATP6V1B2, ATP6V1G2, ATXN10, BDH2, BMP4, BSG, CALU, CAMSAP3, CANX, CAPG, CAPZB, CASK, CBR1, CCT4, CD19, CD4, CD68, CD8A, CDC42, CDH1, CDH3, CDK1, CDK16, CDK5, CDSN, CLASP2, CLTC, CNN3, CNP, CNTN1, COL18A1, COL2A1, COL4A1, CTNNB1, CTSB, CTSD, CUL4B, DNM2, DNPH1, DPYSL2, DSC1, DSC2, DSC3, DSG1, DSG2, DSP, EDAR, EHD1, EIF4G2, ERP29, FASN, FBLN1, FBN1, FLG2, FLOT1, FN1, FN3K, FREM2, GANAB, GATA3, GFAP, GGH, GNA13, GNAO1, GNAS, GPNMB, GSTK1, H2AX, HDAC1, HDAC2, HMGB1, HNRNPH3, HRNR, HSP90AA1, HSP90AB1, HSP90B1, HSPA5, HSPA8, HSPG2, ISL1, ISLR2, ITGA6, ITGA8, ITGB1, IVL, JUP, KRT1, KRT10, KRT14, KRT15, KRT16, KRT17, KRT31, KRT33B, KRT4, KRT5, KRT71, KRT74, KRT75, KRT82, L1CAM, LAMA1, LAMA5, LAMB1, LAMC1, LAMP1, LGALS3, LHX2, MACF1, MAP1B, MAP2K1, MAP4, MAPK1, MAPK3, MAPT, MPO, MYO5A, NAP1L1, NCAM1, NCDN, NCSTN, NEFH, NID1, NID2, P4HB, PAFAH1B1, PCNA, PDCD6IP, PDIA3, PDIA4, PDIA6, PGK1, PHGDH, PKP1, PLEC, PMEL, PNN, PPIB, PRDX1, PRPH, PTPN11, PVALB, RAB11A, RAB1A, RAB21, RAB2A, RAB35, RAB5A, RAB5B, RAB5C, RAB9A, RAC1, RAC3, RAN, RPN1, RPSA, RUFY3, SDCBP, SEC22B, SFN, SLC1A4, SLC1A5, SLC2A1, SLC3A2, SMC3, SNAPIN, SND1, SOX10, SOX2, STMN1, STOM, SYPL1, TAGLN2, TFAP2A, TFRC, TGFBI, TMED10, TMEM33, TNC, TPP1, TST, TWF2, UBA1, VAPA, VDAC1, VIM, YWHAB, YWHAE, YWHAZ
